Paper: PMC11185845 (part 1 of 2)
Gene lists read by software from the paper's tables and supplementary files (Rummagene). Names were converted to human gene symbols, whatever the organism studied; row order is not kept.

Column: NIHMS1996282-supplement-Table_S1.xls-TableS1_txt-CB_CD34p-miR130OE
Genes (278): TEKT5, KRABD2, COXFA4L3, PAK1IP1, ETNK1, SAMD12, MAMLD1, MST1R, C17orf107, FOXP2, KCNJ10, NHERF4, CAPZA1, ZSWIM8, MRC2, ITGAM, C4A, TMPRSS12, RLBP1, GYPA, UNC5B, MID2, KCNJ2, CNBD2, YPEL1, MRPL42, HTRA1, GYPE, HMGCS1, MED12, CCNC, FA2H, IL23R, ITPKB, C16orf90, MCF2L, ACAT2, HSPE1, H2AZ1, HBM, ARHGEF10L, TRIM59, LRIG3, CA12, NRSN1, FZD5, BROX, CCDC73, EYA1, TMTC3, OR2I1, PLXND1, AKR7A3, TPP1, CNOT9, PILRA, NDRG1, PIEZO1, FLNC, ETNPPL, GPR142, H3-3B, ZNF629, CLCNKA, ZMPSTE24, IRGM, ZNG1A, RDH16, CACNA1F, TAF9, USHBP1, CACYBP, FAM76A, PRPF8, WDR90, GABRG1, NYNRIN, DOCK2, PPP1CB, FOXD4, EPAS1, PHEX, NAGS, L1CAM, LILRB3, EGR3, PCDHGA2, SGCB, CDKN3, ZSWIM4, SLC12A7, EXD1, NID1, CYP4X1, CCNE2, GTF3C6, MYH9, TLK1, H2BC21, SDF2L1, PSMD14, SRP9, LDHD, SAGE1, MYH7B, CFAP91, TIMCC, PREX1, MARVELD3, CIMIP2A, SKIL, HK2, HOXA2, STEAP1, TLN1, ITGA3, BRIX1, FAM171B, CNNM1, STPG3, NOX3, PRSS54, B3GAT2, ROBO4, PNMA8A, GRK7, SEMA3D, NDUFA12, TLR7, EDN1, DLX1, KLRF1, BAG4, DSTNP4, ABCA2, CHP1, TAS2R42, APCDD1, FGF14, EDA, GYPB, SAR1B, CREG2, CDHR4, MRPS10, H3C2, ING3, DCAF13, CRB3, TMEM26, KDM5B, ONECUT2, TIMM17A, EVPL, DOCK6, DAB1, OSTN, C3, ARL5C, COL5A1, DENND5A, TMEM33, COLGALT2, ASIC1, NUPR1, ADGRA2, COL6A1, STEAP1B, ZNF646, CD163L1, PRG3, SEZ6L, ARHGEF17, LUM, NPL, ITGBL1, CPT1C, ABCD2, HIGD1A, PSAP, SLC38A3, ITGA7, SLC1A2, PAN2, SCUBE2, CCL2, MPHOSPH6, SCN7A, RAB18, CYP27A1, LAMB2, PIP4K2A, ZSWIM5, HSPA5, DERL2, ART4, ITGA1, FLNA, MAN2A2, SENP5, COL4A4, KIRREL1, RNF180, SCG3, SLIT2, CRAMP1, SERPINE1, JMJD7-PLA2G4B, ZNF541, RASL11A, FAM53C, LCLAT1, SEC31B, EIF2B3, CACUL1, SLC30A4, TOR1AIP2, TBC1D3F, FLNB, GRK1, ZNF185, DLGAP1, SLC2A1, DAPK1, P2RX6, BICC1, UBE2V2, MYH14, MTPAP, NDUFA5, NLGN1, NOTCH3, PON2, CYP11A1, DNAH5, PRELID3B, P4HA3, EIF2S1, SLC16A6, NT5E, ROR2, PNPT1, TULP4, ANP32E, TREML1, DLG5, VWF, SRSF6, CNGA1, TENT5D, WDFY4, MACROD2, TXNIP, SULT1C2, LZTS1, ANKRD24, INTS1, PLIN4, CALCOCO1, PNMA2, C11orf91, TMEM8B, GPR20, NEFM, GCN1, SATB2, SAR1A, FNDC8, SCN11A, KLC4, CSF2, ITGA11, LRRN2, ALK, SERINC3, GABRA1, C6orf62, DNAJC3

Column: NIHMS1996282-supplement-Table_S1.xls-TableS1_txt-CB_TBL1XR1_KD
Genes (461): BTG2, NSRP1, FSTL1, CNRIP1, TGM5, LIMCH1, TMOD1, IQCN, C9orf72, SUPT3H, PIK3IP1, ZNF418, TTN, F3, JPH1, TBCD, SLC30A5, TSTD2, AGBL2, IL3RA, POU6F1, GALNT5, PRKAR2B, PLCH1, NUP214, DAPP1, GPNMB, ZDHHC5, MMP2, GAK, SYNGR2, CTHRC1, CYBB, CST3, GALK1, WDR62, ZNF382, SAMD12, CD83, SPHK1, S100A9, ADCY9, ZDHHC16, NUDCD3, SGTA, ADGRG5, HMGXB3, UTP3, UPF1, TUBG2, TNFRSF10B, PTDSS2, OPTN, CCDC125, PIGZ, GRAMD1C, PRR4, ASAP2, CHPF, TAFA2, PPBP, IRAK1, PLAGL2, CRHBP, RRP12, GTPBP4, MFAP4, PNRC1, GCNT1, TMEM109, GIMAP7, CRAT, FLNA, TMCC2, SMG8, WDR5, ARID4A, MYC, TPM2, NPL, TMEM184B, ICA1, NUP98, GNPDA1, LRMDA, RHBDF1, FIZ1, PPFIA4, MAP3K6, ORC1, MB21D2, CD276, CLEC2B, ANKRD36C, IL11RA, NOL10, FAM234A, TRO, FIS1, TBL1XR1, ANKRD35, SH2D4A, SELP, QPRT, FANCC, ECHDC2, TMC6, LY9, HNRNPU, CCDC28A, TIMM29, DRC4, PAQR6, UCHL1, MRC2, DUSP6, SCN9A, CEP85L, ZMAT3, NHERF1, SMIM14, NCLN, PIR, EPGN, GPRASP2, CMTR2, HSPA4L, GPR132, CHRNG, STAT1, F13A1, PLCXD2, NBPF9, GCSAML, ACAA1, STAB1, LRWD1, INPP4B, GPR68, THEMIS, ALDH2, PAGR1, TOMM40L, CSTF2T, SLC19A1, CCR7, FHIP2B, PPRC1, MED24, NAA60, FAM241B, VSTM4, GPM6B, THOP1, ACTB, GPR150, SH2D3C, URB1, FSIP1, ITGB2, ADGRE2, NSUN3, ME3, DRAM1, SRF, FAS, GABRE, SNX12, MED14, FXYD6, ADAMTSL4, MGAT2, ZNF793, MAP9, COPZ2, MED22, RBM15B, KLHL25, HDAC5, TBL1X, CYB561, EGLN3, PHLDA2, GCHFR, TNFAIP2, TMEM220, NSUN7, ARHGAP45, FAIM, ZNF408, AGPAT2, HNRNPD, DNAJC17, ALOX15B, LRRC59, PRRG1, RARS1, XRN1, SREBF1, NFATC4, TNFRSF10D, ZNF107, TP53RK, GPHN, GEMIN4, FBLN5, PLEKHA5, RAP1B, ATAD2B, HGH1, ACTA2, FPR2, MLLT3, MN1, CLUH, MYO15A, RAB38, CCND3, SMIM10, TMEM127, ID3, VCAN, PPP1R3E, VARS1, PTGFRN, ARLN, PTGER3, RRP9, RHBDF2, SEMA7A, ZNF540, IFI44, UBASH3A, CYP2E1, PKD2, HLA-DMB, GORASP1, WRN, ZNF574, UTRN, DNMT3A, PLEKHG3, TRAT1, OSBPL7, PRMT2IP, YPEL3, PIERCE1, MOGS, HYAL2, TMTC4, DST, FLT4, MKRN2, COLGALT2, LMNB2, JUP, FHIT, UNC13B, ST6GAL2, RPAP1, SLC44A1, ATAD3A, PRDM1, SELENBP1, HOXB3, SIAE, FANCB, TONSL, CD226, SMAD3, LSM11, CYP1B1, ABI3, ASPSCR1, SLC4A2, C9orf40, RNF216, CDKN1A, RAB23, GSPT1, SLC2A3, PTP4A3, GCN1, PF4, CCL28, TM4SF1, ZFX, TRIM24, CTSH, SLC43A1, PRMT5, CALHM2, ZDHHC11B, COL5A1, DERL3, GNG11, EPSTI1, NHSL3, SLC49A3, SNCA, ARHGAP32, PTPRM, P4HA2, GALNT10, IGFBP4, SH3KBP1, ZNF462, DORIP1, MARCKS, LEPROT, GPRASP1, IPCEF1, JUNB, HHAT, SIPA1, EBF1, RNF10, VSIR, APOL4, DCAF5, EIF4G1, SMARCA1, CARD11, RANGAP1, DDX54, C12orf75, COPS4, RUNX3, PREX1, DESI1, PLAC8, RARG, TM9SF4, MDK, TRIM22, CCDC171, EFHC2, NXF1, ADM, PARD3, SLC16A10, RMDN2, MYO1G, PNMA8A, SH3TC2, ATP6V0A1, MUL1, MCOLN2, GSAP, ZNF774, ADGRE5, CYTH4, SAMD9L, ZNF30, KCNN4, INTS5, MYBBP1A, DDAH1, LRRC24, AFTPH, MARVELD1, PHLDA3, HSD17B14, DNAJA4, PTBP1, DBN1, MX1, ZNF829, USP36, MYCN, DENND6B, TNFRSF11A, GADD45A, ZYG11B, TMEM71, NBR1, TNFRSF19, MAML3, COCH, ZNF229, KCNQ4, LTB, TTLL12, DNMT3B, RBM38, KIAA2013, CCDC200, KRT8, PNP, STT3B, EGF, TMEM229B, AKAP11, CYB561A3, PPM1D, M1AP, HLA-DPA1, ERLN, NAPEPLD, NOL6, CTSF, DPAGT1, MCU, TCEAL3, C1orf115, APH1A, SGCE, TCN2, INPP1, TC2N, SELENOO, AMIGO2, DNTT, CAPS2, GNG2, MAPKAPK3, LRRC39, NCOA7, FKBP4, ZBTB16, SLC22A15, GVQW3, SLC7A5, FEZ2, TFR2, SLC37A4, KRT18, ANXA2, ARHGAP29, ALOX5, ZNF132, ZNF117, ADPRH, NID2, SPATA20, DHRS9, HLA-DPB1, FEM1A, RNF19B, ABCG1, HTRA3, CERK, ENG, ODAD2, S1PR4, TTC22, TMEM45A, GHRL, STK11IP, ITGB3, JAM2, FAM221A, ANKDD1A, HAAO, CXXC5, PANX1, NTRK1, MT-ND6, S100A10, VPREB1, PLCXD1

Column: NIHMS1996282-supplement-Table_S1.xls-TableS1_txt-Kasumi_miR130_KD
Genes (477): PLSCR1, TRIM38, LGALS8, STYXL1, SPTLC2, ASS1, ADM2, GPT2, DMD, ATP13A3, SCARB2, KYNU, NCOA7, KRCC1, PNPT1, STC2, PHGDH, CXCL10, MFAP4, DDIT4, UBE2L6, TBCK, FAM168B, PSME2, IFI6, ANKEF1, H2AC6, SWAP70, RSAD2, LAP3, OPTN, TRANK1, LAMA3, PSMB9, HLA-C, DAPP1, CTSS, IFI44, DUSP1, ZC4H2, SPATS2L, PCK2, ST8SIA5, GBP2, TNFSF10, OAS2, GKAP1, STOX1, CD34, PFKFB3, SELL, NT5E, ARHGAP15, IRF1, VARS1, PDE3A, CFAP54, ISG15, RIPOR2, RWDD2B, BSPRY, SERPINE1, PARP9, PELI1, CHMP5, OASL, YARS1, NUB1, CASP4, ZNF555, TASL, RCSD1, CALHM5, SAMSN1, FKBP9, ZNF281, LRRFIP2, SIX1, BMF, HLA-DRB1, PPM1K, HLA-B, CD79A, IFIT5, BOP1, TNFRSF21, H2BC5, H4C3, KBTBD11, C6orf62, KIAA1217, TEC, ALOX5, NEXN, RBMS3, IFIT1, CYSLTR1, NANOS1, CSAG2, AARS1, ATP10D, RASSF2, SESN2, C19orf38, TXLNB, EIF4EBP1, BIN2, ZFP36, MX1, XAF1, EPHA7, SLC7A11, SRGN, PSPH, SP100, IFI16, PARP12, TNIP1, CLEC2B, GUCY1B1, PLAAT4, APOL1, ALOX5AP, FZD4, APOL3, TAP1, SLC2A14, CLSTN2, FXYD6, TRIM58, LRATD2, ZNF37A, ATF3, JAG1, CERK, HERPUD1, ACO1, TBC1D23, TRAF3IP3, LY86, CCDC146, H2BC21, KLHDC7B, PARP14, TOX, CNOT12, ZCCHC7, ULBP1, DTNA, B3GNT2, GYPC, IFI27, ADGRE2, GRAMD1C, DHX58, FLT3, IFITM3, APOL6, CCL3L1, CD96, ANGPTL4, ARID5B, IRF7, SRBD1, PRTN3, SLC1A5, ZNG1B, STAT2, TMEM71, CFAP210, ASF1A, IFIH1, CDKN2A, PTPRC, PCGF5, SPTLC3, TRIM5, CRLF2, OAS3, IFITM1, MYCN, FOS, CADPS2, SLC6A9, APOL2, RPS6KC1, ABHD4, TSC22D1, CXCL8, DHCR7, NCF2, MYOF, JDP2, HDX, MAP3K19, ANGPT1, PTGER4, PHF11, IL18R1, PLA2G4C, PATL2, ALDH1L2, ENDOD1, IL10RA, BTN3A1, WDR48, SQOR, TRIM69, ORAI2, ACVR1, MAPK10, TRIM22, ADAM15, ADAR, IL6R, PIK3IP1, NKAIN1, PSAT1, CD40, FBXO6, CITED2, CSAG3, TBC1D30, CREBRF, CALCOCO2, TESPA1, TRH, POLK, BST2, FAM117A, CCDC92, TNFRSF14, TBK1, IFIT3, EIF5, DBT, SREBF1, CORO1A, TMEM229B, SCD, BLZF1, IRF2, MACROD2, SHISA5, ANXA1, EXT1, IL4I1, TMEM219, IFI35, RNASE3, EIF4B, CDKN1A, LPAR6, MOV10, YPEL3, CASP7, RCBTB2, POU2F1, THEMIS2, IRF9, CSAG1, VEGFA, BTN3A3, PLPPR3, LGALS3BP, TRIB3, TMEM163, CIITA, NPR3, TFDP2, PPP1R3C, PPP1R16B, POT1, SLC3A2, CD53, SIGLEC1, TFPI, LIFR, CCL25, NHSL1, MIA3, GUCY1A1, SEMA3A, CBS, WARS1, HLA-DPB1, ODC1, CEBPG, USP18, FNDC3A, DDX60L, UBA7, TRIM21, ARRDC4, ZNF251, CIMAP1B, RANBP3L, CST7, PMAIP1, CASP3, NFE2L3, BTN3A2, LY6E, CCT6B, MAPRE2, CXCL11, LPIN2, RHEX, SAT1, ITM2B, CEACAM1, EIF2AK2, DTX3L, RET, SHMT2, SLC38A1, TPSB2, CMPK2, ADM, IFI44L, IRF8, PLAC8, GBP3, DSE, GBP4, STAP1, CLEC11A, TINF2, GLIPR1, EVI2B, PLAT, OAS1, PDE4B, PCDH7, KDM6A, C4orf33, CALHM6, HLA-DQB1, PDLIM1, ATF4, SERPINB9, DPYD, MYL12A, DAPK2, RFX5, KLHL13, CD101, MVP, BUB1, CAPG, RXFP1, UBA3, SPAG9, EVI2A, HERC6, HESX1, SAMD9L, ZNF704, TMT1A, STAT1, SAMD9, IL16, TLR3, OR2L13, CTSG, HLA-DMA, B2M, MR1, RNF213, CCR1, HLA-DPA1, MX2, NEDD1, LCP1, ACSL3, NEGR1, NMI, CNST, EEF2, FAT4, MT-ND6, IFT74, HEMGN, SAMHD1, AZU1, SUCNR1, EPRS1, LONP1, AGTRAP, GNS, HLA-E, EMB, CHAC1, VEGFC, CTSO, SHFL, SVIL, SMIM14, APOBEC3G, PRKCQ, SACK1G, HLA-DRA, HSPG2, QRSL1, NR3C1, MAIP1, MAGED2, P4HA2, NT5DC2, GPAA1, XPOT, CARS1, IL2RB, SP110, MILR1, IFIT2, RBM48, PLCG2, RTP4, CCL4L2, ARRDC3, HELZ2, GSN, DRAP1, CD74, TBC1D15, ALDOC, PSMB8, TSPO, ORC3, MTHFD1L, CD8A, CHURC1, UTRN, H2BC12, CMTR1, MTHFD2, P2RX7, TNFAIP3, ZNFX1, RGS1, HERC5, LYSMD2, SLC1A4, RIGI, UNC13A, ITM2A, SWT1, PRAM1, ISG20, CIRSR, C21orf91, PLEKHA5, PML, TDRD7, ZC3HAV1, PAPSS2, SCRN1, ELANE, IL18RAP, YPEL5, ASPHD2, ACOT4, CCDC28A, RASGRP3, FIRRM, HLA-A, TUBE1, LRRK1, BIK, SLC7A5, DDX60, PARP10, NLRC5, ITGA3, CASP1, CSF3R

Column: NIHMS1996282-supplement-Table_S4.xlsx-Sheet1-Total_chimeric_AGO2_eCLIP
Genes (100): TAGAP, CD164, SLC4A7, RRAGD, TSPYL1, ITPR1, KIF13A, EREG, DENND6A, LRP12, GIGYF1, FMR1, KLHL3, ZCCHC9, TMF1, ABCC5, GATA2, ZNF107, JADE1, TBL1XR1, MYB, ZNF622, MID1IP1, METAP1, PIP4P2, JARID2, MTMR9, KMT2C, C5orf24, EMB, FAM13B, ZNF12, RASA1, DCBLD2, SMARCA2, PNRC1, IFNAR2, TFB1M, TGFBR2, ZC3HAV1L, RC3H2, RNF4, PIM1, TENT5A, GAB1, UTRN, TNRC6B, PIK3CB, CSNK1A1, ZNF451, NOL4L, SELENOT, MSMO1, SACM1L, FAM78A, LCORL, DNAJB14, MIGA2, ERAP1, ZNF800, CBY1, E2F1, ZNF367, H4C4, KIT, OCRL, PBK, PKD2, WWP1, ANKIB1, CTSA, TNIP2, MAPK1, DOCK5, ZNF3, OTUD4, GNAQ, EIF4A2, LONRF1, RNF216, FAM199X, FNDC3B, VPS37A, AHR, KIF3B, SOD2, FAM91A1, LMBR1, RBM12B, TUSC2, AFF1, APC, WDR1, BRWD1, TMEM181, CPEB2, EFR3A, ZFAND5, BHLHE40, HBS1L

Column: NIHMS1996282-supplement-Table_S4.xlsx-Sheet1-Unnamed_1
Genes (128): SERAC1, LMBR1, MAPK1, VPS37A, RASA1, ATXN10, RRAGD, FAM199X, NR2C2, KMT2C, PNRC1, RUNX1, PRKAG2, KIF13A, TBL1XR1, MTMR9, FAM13B, PKD2, ZNF107, OTUD4, GNAQ, RNF139, AHR, PIP5K1B, UBN2, EMB, FAM78A, ARPC1A, LRP12, SLC4A7, SETD5, AFF1, FMR1, ITPR1, NCOA2, GAB1, DOCK5, APC, ZNF12, METAP1, IFNAR2, CPEB2, FEM1C, JADE1, TAGAP, PBK, ZNF622, KDM5C, ANKIB1, MYB, TGFBR2, GATA2, TENT5A, SACM1L, FNDC3B, RNF4, PIK3CB, TUSC2, RNF216, H4C4, MIGA2, OCRL, GIGYF1, ADNP, SOD2, UTRN, PIP4P2, PCYOX1L, ZNF451, CCNB1, ZFAND5, EFR3A, LCORL, JARID2, C5orf24, TNRC6B, TNIP2, DNAJB14, LONRF1, ABCC5, UBE3C, C6orf62, ZNRF2, OPA1, TMEM181, WWP1, ZNF367, UBE2K, PIM1, SELENOT, MID1IP1, BHLHE40, ZC3HAV1L, TFB1M, ZNF3, DENND6A, CTSA, EREG, PAIP2, CBY1, RC3H2, CDK16, HBS1L, FAM91A1, DCBLD2, CSNK1A1, FAM120A, CCNG2, ZNF800, KIT, RBM12B, WDR1, CCNA2, SMARCA2, MSMO1, NOL4L, OGG1, CD164, TSPYL1, ERAP1, KLHL3, EIF4A2, ZCCHC9, BRWD1, KIF3B, CCNE2, E2F1, TMF1

Column: NIHMS1996282-supplement-Table_S4.xlsx-Sheet1-Unnamed_2
Genes (79): TNKS2, TWF1, TVP23B, IRF9, TMEM245, RAN, PKN2, MORF4L2, PGM2L1, KIT, GFI1, SUCO, PNRC1, TNRC18, LAPTM4A, CTSA, TBCEL, MNT, SESN3, ERLIN1, SH3PXD2A, RUNX1, KCTD10, RBBP6, MTMR9, GNPTAB, KLHL15, KMT2C, NFIC, LONRF1, JARID2, TOGARAM1, SMARCD2, VAMP3, GIT2, IGF1R, FOSL2, ZBTB7B, TNRC6B, RNF38, TGIF1, CTXN1, SOS1, CLIP1, BRWD1, TGFBR2, ZEB2, ARPC1A, SAMTOR, FMNL2, NABP1, UHMK1, FAM135A, ATG2A, PCNX1, SOX4, CD69, ZBTB4, SORL1, ZFP36L2, GNS, ARHGAP12, STX6, MID1IP1, M6PR, FXR1, MKRN1, TXNIP, PPARA, EFR3A, ZNF439, OTUD4, TRIB1, RREB1, ZNFX1, CBY1, KMT2A, STK38, ZNF12

Column: NIHMS1996282-supplement-Table_S4.xlsx-Sheet1-Unnamed_3
Genes (103): KDM5B, SAMTOR, TNRC18, FAM216A, SORL1, RREB1, JARID2, IRF9, STK38, LONRF1, ZNF439, BRWD1, DDX6, SESN3, SUCO, PCYOX1L, KCTD10, MNT, ELK3, PRTN3, MORF4L2, SH3PXD2A, KLHL15, ZNFX1, GIT2, MTMR9, TVP23B, FOSL2, MTLN, ZNF281, FAM135A, CLIP1, ZBTB7B, PNRC1, SOX4, PKN2, EFNA3, GFI1, TMEM245, ZEB2, COPS4, CDKN1B, MKRN1, NFIC, PPARA, GNS, MYO7A, ZBTB4, GNPTAB, TBCEL, KLF11, VPS13B, M6PR, ZNF12, SOS1, FXR1, EFR3A, KMT2A, ZNF90, CDK16, NABP1, KMT2C, STX6, IGF1R, ZNF706, ADNP, RUNX1, ZFP36L2, ATG2A, TWF1, RAN, TGIF1, UHMK1, CTSA, KIT, TOGARAM1, PCNX1, SMARCD2, TRIB1, ARHGAP12, MID1IP1, CBY1, LAPTM4A, ZNF850, TNKS2, ARPC1A, SLC35F5, TNRC6B, KCNQ5, MOB1A, PGM2L1, MED21, FMNL2, RBBP6, ERLIN1, COLGALT2, VAMP3, OTUD4, CD69, TXNIP, RNF38, CTXN1, TGFBR2

Column: NIHMS1996282-supplement-Table_S4.xlsx-Sheet1-miR-130a_Targeted_chimeric_AGO2_eCLIP
Genes (1063): ZBTB4, MTCL2, FNBP1L, ARPP19, SMAD5, LONRF1, BEX3, CUL5, HIVEP2, FMNL3, CPT1A, NFYA, ZNF3, ABLIM1, ATP6V0E1, KMT2C, MAT2A, SMG1, PRKAR2A, BTF3, ZBTB44, CD69, CDC42, MANBAL, PCGF5, KDM2A, FMR1, ZNF711, MTF1, ENPP4, MEIS1, SOCS3, MFF, RASA1, SELPLG, KCTD9, SLC48A1, CASC3, TBC1D4, ARPC1B, RTN4, AGO1, SV2A, COX5B, SECISBP2L, LMLN, AKAP13, CD164, TBCEL, PROM1, STK35, GAB1, HOXA5, ENDOD1, BNIP2, TAL1, FOXN2, ZCCHC14, KLHL21, ZBTB40, ITCH, SRPK2, ANXA1, BIRC6, SNRPA, AK2, R3HDM4, PRRG4, CROT, CLCN6, SLC6A6, ZFX, VEGFA, SUB1, DEK, ZNF280C, ABHD10, BBS10, ARLN, SNRK, PGRMC2, RNF44, NPTN, SENP1, TMEM168, PPAT, SLC25A12, JADE1, EREG, ZBTB18, PPP3R1, KMT2D, CD47, CCM2, RHEBL1, MAP3K2, FAM117A, RRM1, EZH1, MR1, SLC71A1, KIF14, PDE4B, SESN3, TMEM50B, CELF1, SC5D, ANLN, PRELID3B, STK38L, FUT4, RLIM, FKBP5, RPL26, HNRNPUL1, SNX5, SENP2, RBBP8, CLIP4, GBP3, MIGA1, SLC25A23, SLFN11, SYDE1, RC3H2, PTER, RACGAP1, RSBN1, LONRF3, ZNF217, BTG1, FKBP10, PRKAA1, KLF13, CHIC1, POU2F1, KCTD20, PKN2, MLLT6, PPP3CA, SMARCD2, RFFL, EP400, KIF2C, FAR2, BPTF, HMGA2, GIT2, RAPGEF6, TROAP, USP42, HES1, ZFYVE26, HBS1L, RAB8B, SOX4, DAB2, PTEN, TUBB4A, TXLNG, ARID4A, ZHX3, STX11, RAB11FIP2, REPIN1, HP1BP3, ZC3H15, KDM5B, PPP1R21, SLC7A5, PLEKHA3, RBM25, LCLAT1, ACVR2A, ZHX1, RPS6KA3, TMED2, ARRDC3, TASOR2, ZNF107, DAD1, SNX27, XPR1, ZFP90, PSMB1, RICTOR, DDX21, ZNF275, EIF5AL1, TBPL1, MINK1, MYO5A, GLG1, TC2N, ATP11A, CFL2, MINDY2, HDGFL3, TRIM23, FAM222B, SLC22A5, FNDC3B, EXOC6B, LRP8, MED15, FANCI, ZNF700, HBP1, R3HDM1, CCNT2, BTBD7, GOLPH3, LMNB1, MTMR4, AP1AR, RNF38, PIP4P2, ATP2B1, ATF7IP2, MFSD6, ATF7, USP34, MLEC, SMIM13, CEP43, RB1CC1, FEM1B, AKIRIN2, POLDIP3, WDR43, ATXN7L3B, SPART, PTGES3, SGK1, MSN, CTNND1, ERO1A, ANKIB1, ZNF280B, UMAD1, SCML4, SRPRB, H3C11, CCND3, RPS4X, CMIP, PHAF1, IDH1, DENND10, MIDN, TMSB4X, ZFP36L2, PPP2R5E, CD46, THRA, USP8, CDC27, FTSJ1, MAPRE1, DDX17, BMP2K, CDC14A, TRAM1, MAP7, CAPZA1, ZNF134, WIPF1, TLCD3A, TTBK2, EPM2AIP1, WASL, HTR1F, HMGCS1, ADARB1, MRPL17, DNM3, MAPK14, HACD4, ABHD3, TFRC, LATS1, LRP12, GNPNAT1, KIT, PUM2, MRPL51, TXNIP, NDUFB5, UBC, DENND6A, UBE2H, PAFAH1B2, RALGPS2, FNDC3A, IKZF1, HIVEP3, METTL21A, JARID2, HADHA, SLC29A2, SLAIN1, UBN2, ZBTB7B, MRPS17, SH3BGRL, RPS27, AKAP11, SYNCRIP, NUP42, EGFL7, CSDE1, COX10, SLC11A2, DCTN4, LPIN1, PHLPP2, KRR1, ITSN2, RIMOC1, CCND2, G3BP2, INSIG1, PEAK1, ZSWIM6, CSGALNACT2, APPL1, SKIDA1, CHMP3, SORL1, FCHSD2, ATXN7, TFDP1, ZNF281, DDX6, SUV39H1, RSRP1, NPM1, WNK3, MAPKAP1, NCR3LG1, CYFIP1, CCDC6, NCBP3, MAX, OTUD7B, CNOT6, TMEM123, GUCY1A1, RHOA, RPS6KA5, PIK3CB, USP3, DICER1, MAP3K5, SQSTM1, CALM2, ETV3, FEM1C, RNF149, UBE2K, CXCR4, HAUS3, CLTC, TNPO1, ADRA2A, SLC24A3, RASA2, SCD, MAST4, SLC40A1, ABCC5, EMB, ZNRF2, SCAMP2, LTN1, INTS7, ZC3H12C, FJX1, HPRT1, TM9SF1, DDI2, CNNM4, SRSF11, XYLT1, EIF4A2, GOLIM4, POGZ, C4orf46, RAB1A, NPAT, ARHGAP1, RNF216, DCAF12, ARK2N, LMTK2, NCOA1, PHF20, YWHAE, GATAD2B, SRSF4, FYCO1, OTUD4, TNFRSF21, AHDC1, MLC1, BEND4, PRXL2B, CLIP1, HECTD1, HECTD3, CELF2, KLHL42, BTBD1, GSPT1, IFNAR2, RERE, DDHD1, ZNFX1, HSPE1, SIPA1L1, SMC3, ZNF12, APPBP2, AGFG1, CLASP2, NIPA1, HSPA9, TBC1D17, RNF2, MAPKAPK2, NDUFB1, SEL1L3, TMED7, PAN3, PROSER3, NFAT5, SLC60A1, TAOK1, IKBIP, CPT2, ZNF317, SACK1D, SPIN4, RUNX3, PHC3, PDZD8, GNB4, CLIC4, LEPROTL1, CD34, AKT2, SNX16, ORAI2, MRPL50, BPNT2, PIKFYVE, EEA1, CAPNS1, GNS, TPM1, PIK3C2A, PKD2, KCNQ5, CAMK2D, LIN9, AAK1, ZNF263, SIK1, ZNF592, P4HA1, LDLR, RPL28, ERC1, KCTD13, SLC38A2, PAICS, YIPF6, PPP1R15B, CNOT4, TFB1M, SOS1, FCHO2, TMEM164, REV3L, TNKS2, LRP6, ZNF451, UBE2G1, E2F7, ZBTB5, SLC30A1, SFT2D3, OXR1, TGFBR1, MID1IP1, BCL2L11, HOXA10, ZFP30, WAC, MYC, HACD2, RIF1, TASOR, NOL4L, LAMP2, FAM13B, GSE1, LAMC1, SLC35D1, H3-3B, EYA3, SLC16A1, SMARCE1, DDIAS, ARHGDIB, PHF2, CHD1, CCDC88A, SRSF7, SPTSSA, VPS37B, MAP4K5, CTTN, BNIP3L, ZFPM1, WNK1, BRAF, EBLN2, VPS37A, SHKBP1, CPEB2, JMY, TOM1L2, RBBP6, AMMECR1, DYNC1LI2, CHRM2, CENPQ, ATRN, MAP4K4, MTMR10, PRDM1, RPRD1A, UBR4, ATP6V1G1, KLHL28, PNKD, MTDH, ERGIC2, ANKRD52, COPA, IPO9, SLC2A1, VMA21, APEX1, COG5, ZFP1, PRRC2B, EPC2, ECD, MIGA2, DEPDC1, VGLL4, OSBP, RCCD1, DLC1, RDX, ZC3H6, HNRNPF, CREB3L2, FZD6, FAM204A, AGPAT3, ACSL5, PDK1, KLHL6, PIM1, SSH2, GCSAML, PPP6R1, HHEX, UQCC6, RTL8A, DENND1B, PNRC1, RHOC, KLF12, PFN1, TOPORS, DERL2, RAB21, BTBD3, G6PD, GFI1, NEK9, RNF4, PIGS, TNRC6B, PNN, DCUN1D3, ERLIN1, RASSF2, CDKN1B, CLN6, EIF2AK3, MPHOSPH9, ITPKB, SGK3, EIF4EBP2, ARHGEF3, DMXL1, PEX19, REST, HAUS5, C5orf15, IREB2, UBE2W, PSTPIP2, CSNK1G3, SEC23B, VCPIP1, KLHL15, PGM2L1, BRIP1, ARID5B, COPG1, B2M, MRI1, MYLIP, NUMB, USP24, STAMBP, ARMC8, CPEB4, DYNLT5, ACBD5, LNPEP, WEE1, RBM17, NBEAL1, SAR1B, IL6ST, NRIP1, ZNF583, SPAST, CTSA, BCAP29, NPR3, ZCCHC9, ZEB2, CDK19, TMEM69, MECOM, USP19, CREBZF, TNFRSF10B, PLPP7, EIF5A, TSPYL5, SLC4A7, NKRF, TWF1, PDS5A, FOXO3, RALGAPB, NECAP1, PLEKHB2, C1orf74, MAT2B, STAT3, BTRC, SUCO, STX7, ZNF704, ITPRIPL2, DNAJC6, ELP2, ZNF236, KLHL20, IFNGR2, BROX, NANP, CBY1, ZSCAN25, TENT5A, NUP58, EXOC5, CTTNBP2NL, CPPED1, MKRN1, MMP11, PTPN13, KPNA5, CASP10, RRAGD, NSD3, EFR3A, PTPN18, RALA, RAVER1, CYBRD1, H2BC12, TOGARAM1, TUBB2A, TRIP11, KDM2B, EIF4E2, ULK2, FHL2, USP48, MCCC2, IMPDH1, IBTK, GLS, RAB18, HNRNPA3, SP1, SOCS5, SON, BLOC1S2, ABI1, GNAQ, LRRC8B, FBXO28, PAFAH1B1, CHMP4B, NHLRC2, S100A11, MEX3A, MIB1, TNRC6A, MSI2, AP1S2, RFWD3, QSER1, DUT, CMPK1, SEC63, TFEC, NDEL1, MAML1, LTBP1, CNNM3, RAB5A, CDK6, ZNF655, TSC22D1, PUM1, SOWAHC, PCBP1, USP14, TRIM59, FOSL2, HADHB, KIAA0319L, PDE4DIP, GNB1, MFAP4, TPSB2, TNFRSF1A, DPM1, PKIA, ATMIN, RPS15A, CLPX, HIPK2, DNM1L, PPIF, HIPK3, AHRR, MBNL3, TARDBP, ZDHHC18, ATP11B, GMFB, SLC10A7, ATP6V0D1, ERI1, DHX33, TTC28, B3GNT2, NABP1, SLC25A40, TMEM127, ZRANB1, UVRAG, DYNLT3, SRSF2, RNF19A, VPS26A, HYCC2, PPIP5K2, COG8, SHLD2, ELF1, SKAP2, DDAH1, PPP2R1B, JAK1, FRY, FOXJ3, PDP2, ANKFY1, FOSL1, SPTLC2, BCL2, DOT1L, YWHAQ, AKAP10, VMP1, UTP3, UBE2J1, STX6, RHOG, SRP14, PLXNC1, AFF1, TGOLN2, CDV3, ZFP36L1, ZBED3, CUL7, AKAP7, ACACA, VPS13C, FKBP14, NUCKS1, FHIP2A, ZNF609, PDZD11, NRBP1, ACTB, TAGAP, CBFB, CNTLN, CDC23, IRF1, C17orf58, MYB, CNN3, TGFBR2, CHD9, ZNF800, MDM4, IQGAP2, LONP2, ACBD3, TET3, ITPR1, SERINC3, TEX261, PMEPA1, HK2, SEMA7A, PAXBP1, SPECC1, DCAF8, KHNYN, RTCA, FANCA, PBX1, ELOVL5, PPP1R3E, PPIL1, CTNNA1, SUN2, MTMR9, NUFIP2, PCNX1, MYH10, GTF2A1, DORIP1, SSR1, MBNL1, RAB11A, UBL3, CREBRF, MED13, STK4, TES, CANX, ZNRF1, ACSL4, ZBTB35, GATA2, NAPEPLD, PHF3, ZFR, BCL2L2, BARD1, ZNF652, ORMDL1, COPZ1, PPP1CC, C2CD5, GOLGA1, WDR82, FER, UBR1, WDR59, GFOD1, ZNF367, BRPF3, CYB5R3, INPP5B, NOP9, ANTXR2, INO80D, GPATCH2L, DCP1A, PLPBP, M6PR, LAPTM4A, BABAM2, H3C3, SLC39A8, TRIM71, MPC1, RBM26, EPS15, CREB1, FNIP1, TNRC6C, CSNK1A1, CDK2AP2, SLC44A1, GGA2, ELOC, LYRM7, KCTD21, DGKE, DDX5, LUC7L, PARP1, CCDC50, SMARCAD1, TBL1XR1, PTPN4, TMEM245, BRWD1, MMP14, UBQLN1, RNF217, DSTYK, TP53I11, SRSF1, TERF2, FRS2, PIGA, CNEP1R1, ZNF776, PRKAR1A, KATNAL1, MTSS1, EDEM3, ZNF680, MIER1, UBE2F, KPNA2, ZKSCAN1, CAND1, TEX2, PSIP1, CYP2U1, LY75, MSMO1, SOS2, SACS, WDR1, ALDH9A1, FAM220A, ERG28, LBR, CENPU, BMPR2, GPR180, YWHAB, HMBOX1, DAPP1, SPATA13, TPP1, ZNF644, ESCO1, ZNF850, TIMM23, MED13L, TPCN1, USP33, ARL6IP1, ZDHHC3, IGF1R, PKMYT1, KEAP1, BLCAP, ITPK1, MAPK1, POLR1F, HSPA8, HEMK2, PRKD3, THOP1, XIAP, MEX3B, UBE2D3, BHLHE40, GATM, BTAF1, LRRC61, MAP3K20, IRS2, PSMB2, ATRAID, FBN2, EXOSC1, CNOT7, SIAH1, DYNLL2, GTF2B, KLF3, ABHD17B, AQR, HDAC9, RAB3GAP1, NFIC, LEPROT, SF3B3, MYCN, RUNDC1, SATB1, CTNNB1, RUNX1, MICU3, NFIB, TNKS, UHMK1, SKI, STAG2, KMT2A, BCAT1, TMEM182, MAP3K1, H6PD, RO60, METAP1, STK24, LRPPRC, EPC1, CDC42EP3, JUNB, MCFD2, PARD6B, SRSF6, SEC16A, CCNY, PSAP, DYRK2, RALGAPA2, C5orf24, LCORL, PRKCB, BOD1, PSMA3, B4GALT1

Column: NIHMS1996282-supplement-Table_S4.xlsx-Sheet1-Unnamed_6
Genes (725): SIK1, PPP3R1, TRIM71, BBX, SAMTOR, TRIQK, PPM1L, TNKS2, ORC2, RBM25, LRP4, PIGK, LAPTM4A, KDM2A, USP46, PTPN4, CYBRD1, SLC35A3, SZRD1, TMEM121B, STIM2, CTNNA1, CAPZA1, CDC42, ZNF793, UNC119B, AK2, VPS41, MIEF1, LBH, ATXN7, KLF6, PSAP, MED21, TGFBR1, ATP2B4, DISC1, B2M, ARMC8, DNM1L, AKAP11, ZRANB1, SPRYD3, CREB3L2, PPP6R1, SENP1, MPC1, PREP, ARHGAP17, CAPN7, MECP2, ZNF281, RAB8A, HK2, ZHX1, G3BP1, CCDC126, SPOP, ACBD3, ACACA, KCTD21, MRPS35, JMJD1C, RAB27A, MLEC, VBP1, LARP4B, ARPP19, GPATCH2L, TAGAP, FNTA, ZEB2, MAML1, PGRMC2, USP6NL, RNF167, STX7, ZNF280D, DCUN1D4, ORMDL1, PAQR7, NPAT, CTDSPL2, TENT5A, SMAD5, MANBA, ZSWIM3, RNF38, EIF5A2, OCRL, SMC1A, CDKN1B, ZFP91, SPIN4, ANKS6, EXOC6B, CHMP1B, KIF11, CREBRF, SPAST, DDX6, XRN1, LARP4, NPAS2, PTDSS1, SLC25A23, AK3, ACTB, LIMD1, H3C3, TMEM69, SPCS3, OSBPL8, SFMBT2, SDHAF2, ZNF830, TMED7, KPNA1, NPM1, BAIAP2, ZNF700, FTO, PCNX1, ZNF107, SCYL2, SESTD1, SOCS5, BEND4, SLC71A2, FRYL, FBXO3, SETD7, DIP2A, TGFBR2, RNF217, CD200, ARHGAP19, SPTY2D1, NANP, ATMIN, ACTG1, BCAT1, CPSF2, ARID4A, TMEM50B, PTER, XPO5, USP36, EDEM3, RPS6KA3, ICE2, PPP2CA, DCAF16, RSRP1, PDIA3, WDHD1, DDB1, ZBTB18, UNC45A, SF3B3, RHOA, PLEC, MIDEAS, RPL28, HPRT1, RTL8A, PCYOX1L, MRPL17, ACTN1, SMAD6, LY6E, CLSTN1, MSMO1, MFAP3L, ZCCHC9, PPM1B, SP1, LDLR, RNF44, TOX, NOC3L, GNB4, BAG2, DIMT1, NFIC, IMPDH1, TOGARAM1, XYLT1, DDOST, CRAMP1, PDK1, PNKD, REEP3, DYRK2, MAP4, RUNX2, DENND11, TNRC6B, MAPK1, TRERF1, TRIM4, CUX1, EHBP1, PTEN, SLC38A2, SYNGR1, GNAS, GNAQ, WDTC1, LRRC58, TXNIP, ACER3, CPSF4, CLEC16A, ZNF397, TMEM263, GPT2, BTBD2, CBX3, SOS1, SF3A2, ZFYVE16, MSL1, PPAT, EEA1, DNAJC18, ZDHHC3, LRRC59, RB1CC1, F11R, LRCH1, SLC6A6, MAU2, ETV3, STK32C, RAB21, SEL1L, SMAP2, LARS1, ITSN2, COMMD3, DDI2, CILK1, ZNF280B, ARAF, DROSHA, ANKFY1, AGPAT3, AK1, UBE2W, LIN9, ZBTB35, UBE2Q1, PRMT9, EPC1, DDX3X, KLHL15, CBX5, FHIP2A, GDI1, ARHGAP1, KDM5B, IPO9, SRGAP2, G3BP2, LDAF1, APH1A, ARF3, TET1, FNBP1L, HSDL1, PHC3, RC3H1, PPP1R15B, COX5B, SV2A, NOL4L, FUT4, JADE1, ZNF3, INO80D, PCBP1, MMP14, ZFAND5, EFCAB14, NCBP1, NEU3, TRIM59, CYB5R4, UTP3, USP33, KMT2C, ARHGEF3, ZNF236, EIF4EBP2, NUFIP2, C9orf40, CANX, SMARCD2, NEMP1, MYB, OTUD3, RNF149, FTSJ1, CCDC47, ZNRF2, UHMK1, RAD51B, KLHL24, MAPK14, POLR1A, RAB11FIP4, SH3BGRL, TUBB4B, TLK1, RRN3, TGOLN2, TPP1, SKA2, MXI1, PRDM2, CLIP1, NOP9, PHC2, CALM2, ITGA5, NCBP3, ZFP36L2, LUC7L3, GINM1, ADM, EPDR1, ZFYVE28, GATAD2B, MAN2A2, ING1, DYNLT3, VCF1, MARK3, FOSL2, PKN2, CDV3, WDR37, CDKN2AIP, NUP50, CBFB, FNIP1, ACTR2, XK, YPEL5, CLN6, PLEKHB2, NRIP1, SRSF6, BAZ2A, C5orf22, ZNRF1, VAMP3, GNS, LRRC37B, TMEM267, KMT2A, KPNB1, H4C9, CASP8, CDK6, AFF4, ZBTB43, ST3GAL5, DPY19L4, ZBTB40, SRPK1, BAZ1A, PGAP3, FEM1C, NETO2, DDX1, VPS37A, FAM13B, CD46, FAM53C, PRKCB, SLC22A5, ZNF207, KLF9, TOR1AIP1, ZFR, KLF3, LTAP1, TANC2, GPI, CCNI, PTPRK, BAG4, SLC25A5, SPART, SLC7A6, TRIM23, OPA1, SLCO3A1, WNK1, KMT2D, METTL21A, EID1, HELLS, C5orf24, SKIL, PDZD11, FRS2, PSMB1, ZBTB25, WSB1, MSN, SPATA13, SAV1, COL4A5, HDAC1, USP24, RPS6KA5, CDC42SE2, BRAF, GNPTAB, DSC2, EEIG1, MIDN, QKI, TP53INP1, PNPLA2, BNIP2, SYNCRIP, RC3H2, TES, OGA, UBXN2A, CCND3, HMBOX1, MTF1, GTPBP2, LYRM7, IFI16, PTGES3, ORAI3, RTL8C, RPL14, WDR33, RUNX1T1, ZBTB34, RRAGD, C2CD2, MED15, IL17RA, CLTC, SLC25A37, GTF3C4, PSMF1, ERLEC1, HES1, DENND1B, CNNM4, TTK, CREBZF, METAP1, TRAPPC10, RAB8B, CPSF6, RPL15, DNAJB1, LMBR1, ARL6IP6, ST6GALNAC6, RCOR1, CD81, UBXN1, DLG5, DEDD, FBXO28, ZNF451, GIT2, VCPIP1, PPARGC1B, DCTN4, PLEK, TMEM183A, ATRN, EGLN1, ZNRF3, ARHGAP12, KCNQ5, HNRNPUL1, MTR, GTF3C2, RAB1A, NUMB, CCNL1, RAB18, AMD1, ZNF25, SKAP2, FAM222B, SNRK, GUCD1, BCLAF1, RBCK1, ZC3H6, COPZ1, APPL1, HMG20A, NUCKS1, SELENOI, FBXO42, RNF4, ORC5, GOLGA4, MBP, HNRNPD, TSPAN5, MOB1A, FAM107B, FOXO3, RAB14, PIK3CA, RNF19A, ZNF616, APP, ATP6V0D1, DUSP22, VHL, ATP13A3, FASTKD5, NREP, RPS29, RASA1, ST8SIA4, DCAF7, AVL9, PLXNB2, TFRC, TMEM9B, MSI2, YY1, TBL1XR1, USP3, JARID2, MINDY2, FOS, CEP97, PEX5, AP1G1, PCMTD1, MEX3A, PNN, ADAM9, PGM2L1, SYNRG, MAT2A, FCHSD2, PIK3C2A, TMEM181, ST3GAL1, ARL6IP1, ATP6V0E1, TNFSF13B, EYA3, MAPK8, MYO9A, TIMM23, BHLHE40, LONRF1, LATS1, RFFL, RAD1, RBM4, SMIM24, CHD6, UBE2H, ENTPD7, EPM2AIP1, ATF7, RBPJ, CDK19, NF1, SKI, CD69, GUCY1A1, VAPB, CCDC137, PXK, EP400, ACVR1B, KCTD20, CCNJ, BMP2K, PRMT2, GRB2, CACNB4, OTUD4, MAN1A2, TRAM1, CD44, SECISBP2L, CHD9, NR6A1, BOD1, MGAT5, ZNF800, PAF1, SESN3, TRIM45, C1orf74, ADARB1, KIT, GPD2, RTN4, EPS15, MYLIP, ZDHHC2, DCAF5, NKRF, SINHCAF, FNDC3B, FAM117B, ARRDC3, ZNF45, ANKRD52, IPO4, REST, ZNF473, ASH1L, ZNF655, CPT1A, MRPS17, NAP1L1, NABP1, VEZF1, PLAGL2, SLC7A1, DENND10, TUSC2, UBA3, D2HGDH, CEP43, NDUFS2, KLF12, KBTBD2, STX6, KIF3C, RO60, PRRC2C, SEC22C, BRWD3, ACSL1, POLDIP3, GSK3B, PAFAH1B2, PDS5A, SCD, TASOR2, PKD2, TSEN2, ZBTB4, ZSCAN22, MED23, BRWD1, RAB2A, SLC2A1, TMEM250, SOCS3, MED13L, GRK2, WT1, TMED2, ERLIN1, ARID4B, VPS29, KLHDC10, TARDBP, CELF1, CDADC1, CTSA, MED12L, OTULIN, DDX21, PRKX, GALNT7, KIF21A, SLC35D1, KIF2A, CHP1, SUCO, CALM1, DCAF10, HNRNPA3, GRHL1, U2SURP, SATB1, CBX1, SEC23B, PLEKHA8, TRIO, EBLN2, SDHD, HOXA10, TMEM18, CNEP1R1, SSH2, TSHZ1, DDX17, CSDE1, ELK3, SLC16A3, MEX3C, LIN7A, INTS14, PRMT6, GM2A, PLAU, ZHX3, TEF, EIF4A2, CNNM3, ANKRD13C, STIMATE, QPRT, YBX1, SRP68
